Source: Rummagene, which extracts columns of genes from supplementary tables. Genes are given as human symbols even where the study used another organism, and not in the table's order.

Genes (1889): A1BG A2M AARS1 ABCA2 ABCE1 ABCF1 ABHD10 ABHD14A ABHD14B ABI3 ABI3BP ABRACL ACAA2 ACADM ACADVL ACAN ACAP1 ACAT2 ACE ACHE ACLY ACO2 ACP1 ACP2 ACSF2 ACSF3 ACSS1 ACTB ACTN1 ACTN2 ACTN4 ACTR2 ACTR3 ACVR1B ACYP2 ADA ADA2 ADAM10 ADAM11 ADAM15 ADAM17 ADAM22 ADAM23 ADAM28 ADAM9 ADAMDEC1 ADAMTS1 ADAMTS4 ADAMTS8 ADAMTSL2 ADAR ADD1 ADD2 ADGRB1 ADGRB2 ADGRB3 ADGRG1 ADGRL1 ADGRL3 ADH5 ADIPOQ ADIRF ADK ADM ADSL AEBP1 AFM AGA AGRN AGT AHCY AHNAK AHSA1 AHSG AHSP AJAP1 AK1 AK2 AKR1A1 AKR1B1 AKR7A2 ALAD ALB ALCAM ALDH1A1 ALDH5A1 ALDH9A1 ALDOA ALDOB ALDOC ALOX5 AMBP ANG ANGPTL2 ANGPTL7 ANK1 ANKRD44 ANP32A ANP32B ANP32E ANPEP ANTXR1 ANXA1 ANXA5 ANXA6 AP1B1 AP2B1 AP3B1 APCS APEH APEX1 API5 APLP1 APLP2 APMAP APOA1 APOA2 APOA4 APOB APOBEC3C APOC1 APOC2 APOC3 APOC4 APOD APOE APOF APOH APOL1 APOM APP APRT AQP1 AQP4 ARCN1 ARHGAP1 ARHGAP17 ARHGAP25 ARHGAP4 ARHGAP45 ARHGDIA ARHGDIB ARHGEF1 ARHGEF2 ARIH1 ARPC1B ARPC2 ARPC3 ARPC4 ARPC5 ARSA ART3 ASAH1 ASGR2 ASPH ATIC ATOX1 ATP1A1 ATP1B1 ATP1B2 ATP5F1A ATP5F1B ATP5F1C ATP5F1D ATP6AP1 ATP6AP2 ATP6V1A ATRN ATXN10 AXL AZGP1 AZU1 B2M B3GALNT1 B3GAT3 B3GNT2 B4GALNT1 B4GALT1 B4GAT1 BACE1 BAMBI BANF1 BASP1 BCAM BCAN BCHE BDNF BGN BID BIN1 BLMH BLVRA BLVRB BMP1 BOC BPGM BPNT1 BPNT2 BSG BST1 BTD BTF3 BTF3L4 BTK BUB3 C16orf89 C1QA C1QB C1QC C1QTNF4 C1QTNF5 C1R C1RL C1S C1orf56 C2 C2CD5 C3 C4A C4B C4BPA C4BPB C5 C6 C7 C8A C8B C8G C9 CA1 CA10 CA11 CA14 CA2 CA3 CA4 CAB39 CACHD1 CACNA2D1 CACNA2D2 CACNA2D3 CACYBP CADM1 CADM2 CADM3 CADM4 CALB1 CALB2 CALML5 CALR CALY CAMK2A CAMK2B CAMK2D CAMK2G CAND1 CANT1 CANX CAP1 CAPG CAPN1 CAPNS1 CAPS CAPZA1 CAPZA2 CAPZB CARHSP1 CARTPT CAST CAT CBLN1 CBLN2 CBLN3 CBLN4 CBR1 CBX3 CCAR2 CCDC126 CCK CCL14 CCN2 CCS CCT2 CCT3 CCT4 CCT5 CCT6A CCT7 CCT8 CD109 CD14 CD163 CD177 CD200 CD248 CD300A CD320 CD44 CD55 CD59 CD5L CD74 CD81 CD84 CD9 CD93 CD99 CD99L2 CDC37 CDC42 CDH10 CDH11 CDH13 CDH15 CDH18 CDH2 CDH20 CDH4 CDH5 CDH6 CDH7 CDH8 CDH9 CEL CELSR2 CEMIP CETP CFB CFD CFH CFHR1 CFHR2 CFHR3 CFI CFL1 CFP CGREF1 CHAD CHGA CHGB CHI3L1 CHI3L2 CHIT1 CHL1 CHRD CHRDL1 CHST10 CHST15 CKB CKM CLEC11A CLEC3B CLIC1 CLIC4 CLIC6 CLMP CLN5 CLSTN1 CLSTN2 CLSTN3 CLTC CLU CLUL1 CMAS CMPK1 CNDP1 CNDP2 CNN2 CNP CNTFR CNTN1 CNTN2 CNTN3 CNTN4 CNTN6 CNTNAP2 CNTNAP4 CNTNAP5 COCH COL11A1 COL12A1 COL14A1 COL15A1 COL18A1 COL1A1 COL1A2 COL3A1 COL4A1 COL4A2 COL4A5 COL5A1 COL5A2 COL6A1 COL6A2 COL6A3 COLEC12 COMP COPB1 COPB2 COPG1 COPS2 COPS3 COPS4 COPS5 CORO1A CORO1C CORO7 COTL1 CP CPB1 CPB2 CPD CPE CPM CPN1 CPN2 CPPED1 CPQ CPSF6 CPVL CPXM2 CR1 CR2 CRABP1 CRB2 CREG1 CRELD1 CRIP1 CRLF3 CRMP1 CRP CRTAC1 CRYAB CRYM CRYZ CS CSE1L CSF1 CSF1R CSF2RA CSK CSPG4 CSRP1 CST1 CST3 CST6 CSTA CSTB CSTF3 CTBP1 CTBS CTSA CTSB CTSC CTSD CTSF CTSG CTSH CTSL CTSO CTSS CTSZ CUL2 CUTA CXCL10 CXCL12 CXCL16 CYB5A CYCS CYFIP2 CYRIB CYTL1 CZIB DAG1 DARS1 DBH DBI DBNL DCC DCK DCN DCPS DCTN1 DCXR DDAH1 DDAH2 DDB1 DDI2 DDR1 DDX1 DDX17 DDX39A DDX39B DDX46 DDX5 DDX6 DECR1 DEK DGCR2 DGKA DHX15 DHX9 DIABLO DIAPH1 DIPK1C DIPK2B DKC1 DKK3 DLD DLK2 DLST DMTN DNAJC3 DNAJC8 DNASE2 DNER DNM1L DNM2 DNPH1 DOCK2 DPEP2 DPP10 DPP3 DPP6 DPP7 DPT DPYSL2 DPYSL3 DSC1 DSC2 DSC3 DSG2 DSP DTD1 DTYMK DYNC1H1 DYNLL2 ECH1 ECHS1 ECI1 ECM1 ECM2 ECRG4 EDC3 EDIL3 EEF1B2 EEF1D EEF1G EEF2 EFCAB14 EFEMP1 EFEMP2 EFNA1 EFNA3 EFNA5 EFNB1 EFNB2 EFNB3 EFTUD2 EGFR EHD1 EIF2S1 EIF3A EIF3B EIF3D EIF3E EIF3F EIF3H EIF3K EIF3L EIF3M EIF4A1 EIF4A2 EIF4A3 EIF6 ELANE ELAVL1 ELFN2 ELMO1 ELN ELP2 EMILIN1 EMILIN2 EMILIN3 EML4 ENDOD1 ENO1 ENO2 ENOPH1 ENPP2 ENPP4 ENPP5 ENPP6 ENTPD6 EPB41 EPB41L3 EPB42 EPDR1 EPHA10 EPHA4 EPHA5 EPHA7 EPHB2 EPHB6 EPRS1 ERAP1 ERAP2 ERH ERP29 ERP44 ESAM ESD ETF1 ETFA EVL EXT1 EXT2 EXTL2 EZR F10 F11 F12 F13A1 F13B F2 F5 F9 FABP3 FABP5 FABP7 FAH FAIM2 FAM171A1 FAM20B FAM20C FAM3A FAM3C FARSB FAT2 FBL FBLN1 FBLN2 FBLN5 FBLN7 FBN1 FBP1 FBXO7 FCER2 FCGBP FCGR3A FCMR FCN3 FCRL2 FCRL5 FDPS FEN1 FERMT3 FETUB FGA FGB FGFBP2 FGFR1 FGFR2 FGFR3 FGG FGL2 FH FHL1 FIBP FIS1 FKBP1A FKBP3 FKBP4 FKRP FLII FLNA FLNB FLNC FLRT1 FMOD FN1 FNBP1 FOLR1 FOLR2 FRRS1L FRZB FSCN1 FSTL1 FSTL3 FSTL4 FSTL5 FTH1 FTL FUBP1 FUCA1 FUCA2 FXYD6 G3BP1 G6PD GAA GAL3ST4 GALC GALNS GALNT1 GALNT10 GALNT13 GALNT15 GALNT16 GALNT18 GALNT2 GALNT6 GALNT7 GANAB GAP43 GAPDH GART GAS6 GASK1A GASK1B GBA1 GBE1 GC GCLC GCLM GCN1 GCSH GDA GDF11 GDI1 GDI2 GET3 GFAP GFRA2 GFUS GGCT GGH GGT7 GKN1 GLDN GLG1 GLO1 GLOD4 GLRX GLRX3 GLUD1 GLUL GM2A GMFB GMPR GMPS GNAI2 GNB1 GNL1 GNPTG GNS GOLIM4 GOLM1 GOLM2 GORASP2 GOT1 GOT2 GP1BA GPC1 GPC4 GPI GPLD1 GPNMB GPR37 GPR37L1 GPX1 GPX3 GRB2 GRHPR GRIA4 GRN GSN GSR GSS GSTK1 GSTM2 GSTM3 GSTO1 GSTP1 GSTT1 GTF2I GUCA2A GYPA H1-10 H1-2 H1-4 H1-5 H3-3A H4C1 HABP2 HADH HADHA HADHB HAGH HAPLN4 HAT1 HAVCR2 HBA1 HBB HBD HBE1 HBG2 HBM HBQ1 HBZ HCFC1 HCLS1 HDAC1 HDGF HDHD2 HEBP1 HEG1 HEPACAM HEXA HEXB HGFAC HIBADH HINT1 HK1 HLA-A HLA-B HLA-C HLA-DRA HLA-DRB1 HLA-DRB3 HMBS HMGB2 HMGB3 HMGCL HNRNPA0 HNRNPA2B1 HNRNPA3 HNRNPD HNRNPF HNRNPH1 HNRNPH3 HNRNPK HNRNPL HNRNPM HNRNPR HNRNPU HNRNPUL1 HNRNPUL2 HP HP1BP3 HPR HPRT1 HPX HRG HS6ST3 HSD17B10 HSD17B4 HSP90AA1 HSP90AB1 HSP90B1 HSPA13 HSPA4 HSPA5 HSPA6 HSPA8 HSPA9 HSPB1 HSPD1 HSPE1 HSPG2 HTRA1 HTT HUWE1 HYAL1 HYOU1 ICAM1 ICAM2 ICAM5 ICOSLG IDH1 IDH2 IDH3A IDS IFI16 IFI30 IGF1 IGF2 IGF2R IGFALS IGFBP2 IGFBP3 IGFBP4 IGFBP5 IGFBP6 IGFBP7 IGFBPL1 IGLON5 IGSF1 IGSF21 IGSF8 IL16 IL18BP IL1R2 IL1RAP IL6ST ILF2 ILF3 IMPA1 IMPDH2 INF2 INPP5D IPO5 IQGAP1 ISG15 ISLR ISLR2 ITGBL1 ITIH1 ITIH2 ITIH3 ITIH4 ITIH5 ITM2B ITM2C ITPA JAG1 JAM2 JAM3 JCHAIN KARS1 KCNAB2 KCTD12 KHDRBS1 KHSRP KIAA0319 KIAA0319L KIAA1549L KIF20B KIT KLK11 KLK6 KLK7 KLKB1 KMT2B KNG1 KPNB1 KYAT1 L1CAM LAMA2 LAMA4 LAMA5 LAMB1 LAMB2 LAMC1 LAMC3 LAMP1 LAMP2 LAMP5 LAP3 LARS1 LAYN LBP LCAT LCN2 LCP1 LDHA LDHB LDLRAD3 LFNG LGALS1 LGALS3 LGALS3BP LGALS7 LGALS9 LGI1 LGMN LHPP LILRA3 LIMD2 LINGO1 LMAN1 LMAN2 LMNA LMNB1 LOC102724971 LONP1 LPA LRFN2 LRG1 LRP1 LRP11 LRP8 LRPPRC LRRC4B LRRFIP1 LRRN1 LRRTM2 LRTM2 LSAMP LSM2 LSM6 LSM7 LSM8 LSP1 LSR LTA4H LTBP1 LTBP2 LTBP3 LTBP4 LTF LUM LXN LY6H LY75 LY86 LYPLA1 LYVE1 LYZ LZIC MACROH2A1 MAG MAMDC2 MAN1A1 MAN1A2 MAN1B1 MAN1C1 MAN2A1 MAN2A2 MAN2B2 MANBA MANEAL MANSC1 MAP1B MAP1S MAP2K1 MAP4K1 MAPRE1 MAPT MARCKS MARCO MASP1 MASP2 MAT2A MATN2 MATN3 MATR3 MB MBL2 MBP MCAM MCFD2 MCM2 MCM3 MCM4 MCM5 MCM6 MCM7 MCTS1 MDGA1 MDH1 MDH2 MDK ME2 MEGF10 MEGF8 MEGF9 MELTF MERTK METRN METRNL MFAP4 MFGE8 MFRP MGAT1 MGAT2 MGAT5 MGP MIF MINPP1 MLEC MMP14 MMP17 MMP2 MMP9 MMRN2 MNDA MOG MPI MPO MPP1 MPST MRC1 MRC2 MRPL12 MS4A1 MSLN MSMP MSN MSTN MT3 MTAP MTHFD1 MTPN MVD MXRA7 MXRA8 MYDGF MYH2 MYH9 MYL6 MYO1E MYO1G MYOC MYRF MZB1 NAE1 NAGA NAGK NAGLU NAMPT NAP1L1 NAP1L4 NAPA NAPRT NASP NAXE NBL1 NCAM1 NCAM2 NCAN NCKAP1L NDRG2 NDRG4 NECTIN1 NECTIN2 NEDD8 NEFL NEFM NEGR1 NELFB NELL2 NENF NEO1 NEU1 NFASC NFKB1 NHLRC3 NICOL1 NID1 NID2 NIF3L1 NIT2 NLGN1 NLGN2 NME1 NME2 NONO NOP56 NOP58 NOTCH1 NOTCH2 NOTCH3 NPC2 NPDC1 NPEPPS NPM1 NPTN NPTX1 NPTX2 NPTXR NRCAM NRG3 NRN1 NRP1 NRP2 NRXN1 NRXN2 NRXN3 NSF NSFL1C NSUN2 NT5C2 NTM NTNG1 NTRK2 NTRK3 NUCB1 NUCB2 NUCLEOLIN NUDC NUDT21 NUMA1 NUP50 NUTF2 NXPH1 OAF OAS3 OGDH OGN OLA1 OLFM1 OLFM2 OLFML2B OLFML3 OMD OMG OPCML ORM1 ORM2 OSCAR OSGEP OSTF1 OTUB1 OXT P4HB PA2G4 PADI2 PAFAH1B1 PAFAH1B2 PAFAH1B3 PAICS PAM PAMR1 PAPLN PARK7 PARP1 PCBP1 PCBP2 PCDH1 PCDH10 PCDH12 PCDH17 PCDH7 PCDH8 PCDH9 PCDHAC2 PCDHGC3 PCDHGC5 PCMT1 PCNA PCOLCE PCP4 PCSK1 PCSK1N PCSK2 PCSK9 PCYOX1 PDCD4 PDCD6 PDCD6IP PDGFA PDGFB PDGFRB PDIA3 PDIA4 PDIA6 PDLIM1 PDS5A PDYN PEA15 PEBP1 PEBP4 PENK PEPD PF4 PFAS PFDN2 PFDN5 PFKL PFKM PFN1 PGAM1 PGD PGK1 PGLS PGLYRP2 PGM1 PGM2 PGRMC1 PHGDH PHPT1 PI16 PIANP PIGR PIK3IP1 PIK3R1 PITHD1 PKLR PKM PLA1A PLA2G15 PLA2G7 PLBD2 PLCG2 PLD3 PLD4 PLEC PLEK PLEKHB1 PLG PLIN2 PLIN3 PLOD1 PLOD3 PLP1 PLTP PLXDC1 PLXDC2 PLXNA1 PLXNB1 PLXNB2 PLXNB3 PNOC PNP PODXL2 POFUT4 POMGNT1 PON1 POSTN PPA1 PPBP PPIA PPIB PPIC PPP1R7 PPP2R1A PPP3R1 PPP6C PPT1 PRAP1 PRCP PRDX1 PRDX2 PRDX3 PRDX5 PRDX6 PRELP PREP PRG2 PRG4 PRKAR1A PRKCB PRKCSH PRKDC PRL PRMT1 PRMT5 PRNP PROC PROCR PROS1 PROZ PRPF19 PRPF8 PRPS1 PRPSAP2 PRRT1 PRRT2 PRRT3 PRSS23 PRTN3 PSAP PSAT1 PSG1 PSG2 PSG4 PSIP1 PSMA1 PSMA2 PSMA3 PSMA4 PSMA5 PSMA6 PSMA7 PSMB1 PSMB10 PSMB2 PSMB3 PSMB4 PSMB5 PSMB6 PSMB8 PSMB9 PSMC2 PSMC3 PSMC4 PSMC6 PSMD1 PSMD10 PSMD11 PSMD12 PSMD13 PSMD14 PSMD2 PSMD3 PSMD5 PSMD6 PSMD7 PSMD9 PSME1 PSME2 PSMF1 PTBP1 PTBP3 PTGDS PTGES3 PTK2B PTN PTPA PTPN11 PTPN6 PTPRC PTPRD PTPRF PTPRG PTPRJ PTPRK PTPRN PTPRN2 PTPRR PTPRS PTPRT PTPRZ1 PUF60 PVALB PVR PYCARD PYGM PZP QDPR QPCT QSOX1 QSOX2 RAB11B RAB14 RAB8A RAC1 RACK1 RAD23A RAD23B RALY RAN RANBP1 RANGAP1 RAP1GDS1 RARRES2 RARS1 RASAL3 RAVER1 RBBP4 RBBP9 RBM10 RBM14 RBM39 RBM5 RBP3 RBP4 RCC2 RCN1 RCN2 RECQL REG1A REG3A RELN RELT RFNG RGMA RGMB RIDA RMDN3 RNASE1 RNASE2 RNASE4 RNASE6 RNASET2 RNF123 RNF13 RNH1 RNPEP ROBO1 ROBO2 ROBO4 RPA1 RPA3 RPIA RPL10A RPL12 RPL15 RPL18 RPL22 RPL3 RPL30 RPL4 RPL5 RPL6 RPL7 RPL7A RPL9 RPLP1 RPLP2 RPRD1B RPS12 RPS13 RPS15A RPS16 RPS17 RPS18 RPS2 RPS20 RPS3 RPS3A RPS5 RPS7 RPS9 RPSA RTBDN RTCB RTN4R RTN4RL1 RTN4RL2 RTRAF RUVBL1 S100A1 S100A11 S100A12 S100A4 S100A6 S100A7 S100A8 S100A9 S100B S100P S1PR1 SAA1 SAA2 SAA4 SAE1 SAMHD1 SARNP SART3 SCFD1 SCG2 SCG3 SCG5 SCGB1A1 SCIN SCN2B SCN3B SCN4B SCP2 SCRG1 SCRN1 SCUBE2 SDCBP SDF4 SEC13 SEC31A SEH1L SEL1L SELENBP1 SELENOF SELENOM SELENOP SELL SEMA3B SEMA3C SEMA3G SEMA4A SEMA4B SEMA4D SEMA6A SEMA6D SEMA7A SEPHS1 SEPTIN1 SEPTIN6 SEPTIN7 SEPTIN9 SERPINA1 SERPINA10 SERPINA3 SERPINA4 SERPINA5 SERPINA6 SERPINA7 SERPINB1 SERPINB6 SERPINB9 SERPINC1 SERPIND1 SERPINE1 SERPINE2 SERPINF1 SERPINF2 SERPING1 SERPINI1 SEZ6 SEZ6L SEZ6L2 SF3A1 SF3A2 SF3A3 SF3B1 SF3B2 SF3B3 SF3B4 SFPQ SFRP1 SFRP4 SGCE SH3BGRL SH3BGRL3 SH3BP1 SH3BP2 SHBG SHISA5 SHISA6 SHMT2 SHOC2 SIAE SIL1 SKP1 SLC2A1 SLC38A10 SLC39A10 SLC39A12 SLC3A2 SLC4A1 SLC5A5 SLIT1 SLITRK1 SLITRK3 SLITRK4 SLITRK5 SLPI SMARCB1 SMARCC2 SMC1A SMCHD1 SMOC1 SMPDL3A SMPDL3B SMS SNCA SNCG SND1 SNED1 SNRNP200 SNRNP70 SNRPA SNRPA1 SNRPD1 SNRPD2 SNRPD3 SNRPE SNRPF SNU13 SNX1 SNX2 SNX5 SOD1 SOD2 SOD3 SORCS1 SORCS3 SORL1 SORT1 SPARC SPARCL1 SPINK1 SPINT1 SPINT2 SPOCK1 SPOCK2 SPOCK3 SPON1 SPON2 SPP1 SPRING1 SPTA1 SPTAN1 SPTB SPTBN1 SPTBN4 SQSTM1 SRGN SRI SRP14 SRP9 SRPX SRRT SRSF3 SRSF7 SSB SSC5D SST ST6GAL2 ST6GALNAC1 ST6GALNAC5 ST8SIA3 ST8SIA5 STAT1 STAT3 STC1 STC2 STIL STIP1 STK10 STMN1 STOM STRBP STX12 STX7 SUB1 SUCLG1 SUCLG2 SULF2 SUSD2 SUSD5 SWAP70 SYK SYN1 SYNCRIP SYNE2 TAF15 TAFA1 TAFA2 TAGLN TAGLN2 TAGLN3 TALDO1 TANGO2 TARDBP TARS1 TBCA TCEA1 TCL1A TCN2 TCP1 TES TF TFRC TGFBI TGFBR3 TGM2 TGOLN2 THBS2 THBS4 THOC2 THRAP3 THUMPD1 THY1 TIE1 TIMP1 TIMP2 TIMP4 TKFC TKT TLN1 TMED4 TMED7 TMEM132A TMEM132B TMEM132C TMEM132D TMEM25 TMEM59L TMPO TMSB4X TNC TNFAIP8 TNFRSF12A TNFRSF1A TNFRSF1B TNFRSF21 TNFRSF6B TNFSF13B TNN TNR TNXB TOP1 TPBG TPD52 TPI1 TPM3 TPM4 TPP1 TPPP3 TPR TPT1 TRA2B TREM2 TRIM25 TRIM28 TSKU TSLIG3B TSN TSNAX TTN TTR TUBA1B TUBA1C TUBB TUBB2B TUBB4B TUBB8 TUFM TWF2 TWSG1 TXN TXNDC17 TXNDC5 TXNL1 TXNRD1 TYMP TYRO3 U2AF1 U2AF2 UBA1 UBA2 UBA3 UBA6 UBE2I UBE2L3 UBE2M UBE2N UBE2O UBE2V1 UBLCP1 UBQLN1 UBXN1 UCHL1 UCHL3 UFC1 UFM1 UGGT1 UGP2 UNC45A UNC5B UNC5C UPF1 UROD USP14 USP39 USP5 USP7 VAPA VARS1 VASN VAT1 VCAM1 VCAN VCL VCP VGF VIM VMO1 VNN1 VPS26A VPS35 VPS4B VSIG4 VSTM2A VSTM2B VTN VWC2 VWF WARS1 WAS WBP2 WDR1 WFDC2 WFIKKN2 XPO1 XPO7 XRCC5 XRCC6 XXYLT1 XYLT1 YARS1 YOD1 YWHAB YWHAE YWHAG YWHAH YWHAQ YWHAZ ZGRF1 ZP2
Column: vdaf046_suppl_supplementary_tables_s3.xlsx-ProteinGroups_all-Gene_names

Genes (780): A1BG A2M ABCA2 ABHD14A ACTA1 ACTB ACVR1B ACYP2 ADA2 ADAM11 ADAM22 ADAM9 ADAMTS1 ADAMTS4 ADGRB1 ADGRB2 ADGRL1 ADGRL3 AEBP1 AFM AGRN AGT AHCY AHSG AKR1B1 ALCAM ALDH1A1 ALDOA ALDOC AMBP ANG ANK1 ANPEP AP2B1 APCS APLP1 APLP2 APOA1 APOA2 APOA4 APOB APOC1 APOC2 APOC3 APOD APOE APOF APOH APOL1 APOM APP ART3 ASAH1 ASPH ATP1B1 ATP6AP1 ATP6AP2 ATRN AXL AZGP1 B2M B3GALNT1 B3GNT2 B4GALT1 B4GAT1 BASP1 BCAN BCHE BGN BLVRB BPNT2 BSG BTD C16orf89 C1QA C1QB C1QC C1R C1RL C1S C2 C3 C4A C4B C4BPA C5 C6 C7 C8A C8B C8G C9 CA1 CA10 CA2 CA4 CACHD1 CACNA2D1 CACNA2D2 CACNA2D3 CADM1 CADM2 CADM3 CADM4 CALB1 CALR CALY CAMK2A CAMK2B CAMK2D CANT1 CAPG CARTPT CAT CBLN1 CBLN3 CBLN4 CBR1 CCK CCL14 CD109 CD14 CD163 CD44 CD55 CD59 CD5L CD9 CD99L2 CDH11 CDH13 CDH15 CDH2 CDH4 CDH5 CDH6 CDH8 CEL CELSR2 CEMIP CFB CFD CFH CFHR1 CFHR2 CFI CFL1 CGREF1 CHGA CHGB CHI3L1 CHI3L2 CHL1 CHRD CHRDL1 CHST10 CHST15 CKB CLEC11A CLEC3B CLIC1 CLIC4 CLN5 CLSTN1 CLSTN3 CLU CNDP1 CNTFR CNTN1 CNTN2 CNTN3 CNTN4 CNTN6 CNTNAP2 CNTNAP4 COCH COL14A1 COL15A1 COL18A1 COL1A1 COL1A2 COL3A1 COL4A2 COL4A5 COL6A1 COL6A3 COLEC12 COMP CORO1A COTL1 CP CPB2 CPE CPN1 CPN2 CPQ CPVL CR1 CRP CRTAC1 CSF1 CSF1R CSNK2A3 CSPG4 CST3 CST6 CSTB CTBS CTSB CTSC CTSD CTSF CTSH CTSL CTSO CTSS CTSZ CUTA CXCL12 CXCL16 CYCS CYTL1 DAG1 DBI DCC DCN DDAH1 DEFA3 DGCR2 DKK3 DNER DPP6 DPP7 DSC2 DSG2 DSP DYNLL2 ECM1 ECM2 ECRG4 EFCAB14 EFEMP1 EFEMP2 EFNA1 EFNA3 EFNA5 EFNB1 EFNB2 ELN ENDOD1 ENO1 ENO2 ENPP2 EPHA10 EPHA4 EPHA7 EPHB6 ERAP1 ESAM ESD EXT2 EXTL2 F10 F11 F12 F13A1 F13B F2 F5 F9 FABP3 FABP5 FAIM2 FAM20C FAM3C FAT2 FBLN1 FBLN2 FBLN5 FBLN7 FBN1 FCGBP FCGR2A FCGR3A FETUB FGA FGB FGFR1 FGFR2 FGFR3 FGG FGL2 FKBP1A FLNA FMOD FN1 FOLR1 FRZB FSCN1 FSTL1 FSTL3 FSTL4 FSTL5 FUCA1 FUCA2 GAA GALNT10 GALNT13 GALNT18 GALNT2 GALNT6 GALNT7 GANAB GAP43 GAPDH GAS6 GC GDA GDF11 GDI1 GDI2 GFAP GFRA2 GGH GLOD4 GLRX GM2A GNAI2 GNPTG GOLM1 GOT1 GPC1 GPI GPLD1 GPNMB GPR37 GPR37L1 GPX3 GRB2 GRIA4 GRN GSN GSS GSTO1 GSTP1 H2AC14 H2BC14 H3-3A H4C1 HABP2 HAVCR2 HBA1 HBB HBD HBG2 HEXA HEXB HGFAC HLA-A HLA-C HP HPR HPRT1 HPX HRG HS6ST3 HSP90AA1 HSP90AB1 HSP90B1 HSPA13 HSPA5 HSPA6 HSPA8 HSPG2 HTRA1 HYOU1 ICAM2 ICAM5 ICOSLG IDS IFI30 IGF2 IGFALS IGFBP2 IGFBP3 IGFBP4 IGFBP5 IGFBP6 IGFBP7 IGLL5 IGSF21 IGSF8 IL1RAP IL6ST ISLR ITIH1 ITIH2 ITIH3 ITIH4 ITIH5 ITM2B ITM2C JCHAIN KHSRP KIAA0319L KIF20B KIT KLK11 KLK6 KLKB1 KNG1 L1CAM LAMA2 LAMA5 LAMB1 LAMB2 LAMC1 LAMP1 LAMP2 LBP LCAT LCN2 LCP1 LDHA LDHB LFNG LGALS1 LGALS3 LGALS3BP LGMN LINGO1 LMAN1 LMAN2 LRG1 LRP1 LRP11 LRRC4B LSAMP LTA4H LTBP1 LTBP2 LTBP4 LUM LY6H LYVE1 LYZ MAG MAN1A1 MAN1C1 MAN2A1 MAN2A2 MANBA MANEAL MANSC1 MASP1 MCAM MDH1 MEGF10 MEGF8 MERTK MFAP4 MFGE8 MGAT1 MGP MIF MINPP1 MLEC MMP14 MMP2 MMRN2 MOG MRC1 MRC2 MSLN MSN MST1 MYDGF MYH9 NAGLU NAXE NBL1 NCAM1 NCAM2 NCAN NDRG2 NDRG4 NECTIN1 NEGR1 NELL2 NEO1 NFASC NICOL1 NID1 NID2 NLGN1 NME2 NPC2 NPDC1 NPEPPS NPTN NPTX1 NPTX2 NPTXR NRCAM NRN1 NRP1 NRP2 NRXN1 NRXN2 NRXN3 NSF NTM NTNG1 NTRK2 NTRK3 NUCB1 NUCB2 NUTF2 OAF OGN OLFM1 OLFML3 OMD OMG OPCML ORM1 ORM2 OSCAR PAM PAPLN PARK7 PCDH1 PCDH10 PCDH17 PCDH7 PCDH9 PCDHAC2 PCDHGC3 PCDHGC5 PCMT1 PCOLCE PCSK1 PCSK1N PCSK2 PDGFB PDIA3 PDIA4 PDIA6 PDYN PEA15 PEBP1 PEBP4 PENK PFN1 PGAM1 PGK1 PGLS PGLYRP2 PGM1 PI16 PIK3IP1 PITHD1 PKM PLD3 PLD4 PLG PLTP PLXDC1 PLXDC2 PLXNB2 PNOC PODXL2 POMGNT1 PON1 PPIA PPIB PPIC PRCP PRDX1 PRDX2 PRDX6 PRELP PRG4 PRKCSH PRNP PROC PROCR PROS1 PRRT3 PSAP PSAT1 PTGDS PTN PTPRD PTPRF PTPRG PTPRJ PTPRN PTPRN2 PTPRS PTPRZ1 PVALB PVR QDPR QPCT QSOX1 QSOX2 RARRES2 RBM10 RBM5 RBP4 REG3A RELN RELT RGMA RGMB RIDA RNASE1 RNASE4 RNASE6 RNASET2 RNF123 RNH1 RNPEP ROBO1 ROBO4 RPS27A RPS4X RTBDN RTN4R RTN4RL2 S100A11 S100A6 S100A8 S100A9 S100B SAA1 SAA4 SAMHD1 SCG2 SCG3 SCG5 SCRG1 SDCBP SDF4 SEH1L SELENBP1 SELENOP SELL SEMA3G SEMA4B SEMA6A SEMA6D SEMA7A SERPINA1 SERPINA10 SERPINA3 SERPINA4 SERPINA5 SERPINA6 SERPINA7 SERPINB1 SERPINB6 SERPINC1 SERPIND1 SERPINE1 SERPINE2 SERPINF1 SERPINF2 SERPING1 SERPINI1 SEZ6 SEZ6L SEZ6L2 SGCE SH3BGRL SH3BP2 SHBG SHISA5 SHISA6 SIAE SIGLEC14 SIRPA SKP1 SLC39A10 SLC39A12 SLC3A2 SLC4A1 SLIT1 SLITRK1 SLITRK4 SLITRK5 SLPI SMOC1 SNCA SNED1 SOD1 SOD2 SOD3 SORCS3 SORL1 SPARC SPARCL1 SPINT2 SPOCK1 SPOCK2 SPOCK3 SPON1 SPON2 SPP1 SPTA1 SPTB SPTBN4 ST6GAL2 ST6GALNAC1 ST8SIA3 STC2 SULF2 SUSD5 SYNE2 TAGLN TAGLN2 TALDO1 TCN2 TF TFRC TGFBI TGFBR3 TGOLN2 THBS2 THBS4 THY1 TIMP1 TIMP2 TKT TMED7 TMEM132A TMEM132C TMEM132D TMSB4X TNC TNFRSF12A TNFRSF21 TNR TNXB TPI1 TPP1 TREM2 TTN TTR TUBA1B TUBA1C TUBB4B TXN TYRO3 UBE2L3 UBE2N UNC5C VASN VCAM1 VCAN VCL VGF VIM VSIG4 VSTM2A VSTM2B VTN VWF WBP2 WFDC2 WFIKKN2 XYLT1 YWHAB YWHAE YWHAG YWHAH YWHAQ YWHAZ ZGRF1
Column: vdaf046_suppl_supplementary_tables_s3.xlsx-primary_secondary_baseline-gene

Genes (816): A1BG A2M ABCA2 ABHD14A ACTA1 ACTB ACVR1B ACYP2 ADA2 ADAM11 ADAM15 ADAM22 ADAM28 ADAM9 ADAMTS1 ADAMTS4 ADAMTS8 ADGRB1 ADGRB2 ADGRL1 ADGRL3 ADIPOQ AEBP1 AFM AGA AGRN AGT AHCY AHSG AJAP1 ALCAM ALDOA ALDOC AMBP ANG ANGPTL2 AP2B1 APCS APLP1 APLP2 APOA1 APOA2 APOA4 APOB APOC1 APOC2 APOC3 APOD APOE APOF APOH APOL1 APOM APP ART3 ASAH1 ASPH ATP1A1 ATP1B1 ATP6AP1 ATP6AP2 ATRN AXL AZGP1 B2M B3GALNT1 B3GNT2 B4GALT1 B4GAT1 BAMBI BASP1 BCAN BCHE BGN BPNT2 BSG BTD C16orf89 C1QA C1QB C1QC C1QTNF4 C1R C1RL C1S C2 C3 C4A C4B C4BPA C5 C6 C7 C8A C8B C8G C9 CA10 CA2 CA4 CACHD1 CACNA2D1 CACNA2D2 CACNA2D3 CADM1 CADM2 CADM3 CADM4 CALB1 CALR CALY CAMK2A CAMK2B CAMK2D CANT1 CANX CAPG CARTPT CBLN1 CBLN3 CBLN4 CBR1 CCK CCL14 CCN2 CD109 CD14 CD163 CD44 CD55 CD59 CD5L CD74 CD9 CD99L2 CDH11 CDH13 CDH15 CDH2 CDH20 CDH4 CDH5 CDH6 CDH7 CDH8 CEL CELSR2 CEMIP CFB CFD CFH CFHR1 CFHR2 CFHR3 CFI CFL1 CFP CGREF1 CHAD CHGA CHGB CHI3L1 CHI3L2 CHIT1 CHL1 CHRD CHRDL1 CHST10 CHST15 CKB CLEC11A CLEC3B CLIC1 CLN5 CLSTN1 CLSTN2 CLSTN3 CLU CNDP1 CNTFR CNTN1 CNTN2 CNTN3 CNTN4 CNTN6 CNTNAP2 CNTNAP4 CNTNAP5 COCH COL14A1 COL15A1 COL18A1 COL1A1 COL1A2 COL3A1 COL4A2 COL4A5 COL6A1 COL6A2 COL6A3 COLEC12 COMP COTL1 CP CPB2 CPE CPN1 CPN2 CPQ CPVL CR1 CRP CRTAC1 CSF1 CSF1R CSPG4 CST3 CST6 CSTB CTBS CTSB CTSC CTSD CTSF CTSH CTSL CTSO CTSS CTSZ CUTA CXCL12 CXCL16 CYCS CYTL1 DAG1 DBI DCC DCN DDAH1 DDR1 DDX46 DEFA3 DGCR2 DIPK1C DKK3 DLD DNER DPP6 DPP7 DSC2 DSP DYNLL2 ECM1 ECM2 ECRG4 EFCAB14 EFEMP1 EFEMP2 EFNA1 EFNA3 EFNA5 EFNB1 EFNB2 EFNB3 EFTUD2 ELN ENDOD1 ENO1 ENO2 ENPP2 ENPP6 EPHA10 EPHA4 EPHA7 EPHB6 ERAP1 ESAM ESD EXT2 EXTL2 F10 F11 F12 F13A1 F13B F2 F5 F9 FABP3 FABP5 FAIM2 FAM20C FAM3C FAT2 FBLN1 FBLN2 FBLN5 FBLN7 FBN1 FCGBP FCGR2A FCGR3A FETUB FGA FGB FGFR1 FGFR2 FGFR3 FGG FGL2 FLNA FMOD FN1 FOLR1 FOLR2 FRRS1L FRZB FSCN1 FSTL1 FSTL3 FSTL4 FSTL5 FUCA1 FUCA2 GAA GALNT1 GALNT10 GALNT13 GALNT18 GALNT2 GALNT6 GALNT7 GANAB GAP43 GAPDH GART GAS6 GASK1B GC GDA GDF11 GDI1 GFAP GFRA2 GGH GLG1 GLOD4 GM2A GNAI2 GNPTG GNS GOLIM4 GOLM1 GOLM2 GOT1 GOT2 GPC1 GPI GPLD1 GPNMB GPR37 GPR37L1 GPX3 GRB2 GRIA4 GRN GSN GSR GSTO1 GSTP1 H1-2 H2AC14 H3-3A HABP2 HAVCR2 HBA1 HBB HEG1 HEXA HEXB HGFAC HLA-A HLA-B HLA-C HMGB1 HP HPR HPRT1 HPX HRG HS6ST3 HSP90AB1 HSP90B1 HSPA13 HSPA5 HSPA6 HSPA8 HSPG2 HTRA1 HYAL1 HYOU1 ICAM2 ICAM5 ICOSLG IDS IFI30 IGF2 IGFALS IGFBP2 IGFBP3 IGFBP4 IGFBP5 IGFBP6 IGFBP7 IGLL5 IGSF21 IGSF8 IL1RAP IL6ST IMPA1 ISLR ISLR2 ITIH1 ITIH2 ITIH3 ITIH4 ITIH5 ITM2B ITM2C JAM2 JAM3 KIAA0319L KIF20B KIT KLK11 KLK6 KLKB1 KNG1 L1CAM LAMA2 LAMA5 LAMB1 LAMB2 LAMC1 LAMP1 LAMP2 LBP LCAT LCP1 LDHA LDHB LFNG LGALS1 LGALS3 LGALS3BP LGMN LINGO1 LMAN1 LMAN2 LRG1 LRP1 LRP11 LRRC4B LSAMP LTBP1 LTBP2 LTBP4 LTF LUM LY6H LYVE1 LYZ MAG MAN1A1 MAN1C1 MAN2A1 MAN2A2 MANBA MANEAL MANSC1 MASP1 MCAM MCFD2 MDGA1 MDH1 MEGF10 MEGF8 MEGF9 MFAP4 MFGE8 MFRP MGAT1 MGAT2 MGAT5 MGP MIF MINPP1 MLEC MMP14 MMP2 MOG MRC1 MRC2 MSLN MSN MST1 MSTN MYDGF MYH9 MYOC NAGA NAGLU NAXE NBL1 NCAM1 NCAM2 NCAN NDRG2 NDRG4 NECTIN1 NEGR1 NELL2 NEO1 NEU1 NFASC NICOL1 NID1 NID2 NLGN2 NLGN4X NOTCH2 NOTCH3 NPC2 NPDC1 NPEPPS NPTN NPTX1 NPTX2 NPTXR NRCAM NRN1 NRP1 NRP2 NRXN1 NRXN2 NRXN3 NSF NTM NTNG1 NTRK2 NTRK3 NUCB1 NUCB2 NUTF2 OAF OGN OLFM1 OLFML3 OMD OMG OPCML ORM1 ORM2 OSCAR OXT PAM PAPLN PARK7 PCDH1 PCDH10 PCDH17 PCDH7 PCDH9 PCDHAC2 PCDHGC3 PCDHGC5 PCMT1 PCOLCE PCSK1 PCSK1N PCSK2 PDGFA PDGFB PDIA3 PDIA4 PDIA6 PDYN PEA15 PEBP1 PEBP4 PENK PFN1 PGAM1 PGK1 PGLS PGLYRP2 PGM1 PI16 PIK3IP1 PITHD1 PKM PLD3 PLD4 PLG PLOD1 PLOD3 PLTP PLXDC1 PLXDC2 PLXNB1 PLXNB2 PNOC PODXL2 POMGNT1 PON1 PPIA PPIB PPIC PPT1 PRCP PRDX1 PRDX2 PRDX6 PRELP PRG4 PRKCSH PRL PRNP PROC PROCR PROS1 PRRT3 PSAP PSAT1 PTGDS PTN PTPRD PTPRF PTPRG PTPRJ PTPRK PTPRN PTPRN2 PTPRS PTPRZ1 PVALB PVR QDPR QPCT QSOX1 QSOX2 RARRES2 RBM10 RBM5 RBP4 RELN RELT RGMA RGMB RIDA RNASE1 RNASE4 RNASE6 RNASET2 RNF123 RNPEP ROBO1 ROBO4 RPS27A RPS4X RTN4R RTN4RL2 S100A6 S100B SAA4 SAMHD1 SCG2 SCG3 SCG5 SCGB1A1 SCRG1 SDCBP SDF4 SEH1L SELENBP1 SELENOM SELENOP SELL SEMA3B SEMA3G SEMA4B SEMA6A SEMA6D SEMA7A SERPINA1 SERPINA10 SERPINA3 SERPINA4 SERPINA5 SERPINA6 SERPINA7 SERPINB1 SERPINB6 SERPINC1 SERPIND1 SERPINE2 SERPINF1 SERPINF2 SERPING1 SERPINI1 SEZ6 SEZ6L SEZ6L2 SFRP1 SFRP4 SGCE SH3BGRL SH3BGRL3 SH3BP2 SHBG SHISA5 SIAE SIGLEC14 SIL1 SIRPA SKP1 SLC38A10 SLC39A10 SLC39A12 SLC3A2 SLC5A5 SLIT1 SLITRK1 SLITRK4 SLITRK5 SLPI SMOC1 SNED1 SOD1 SOD2 SOD3 SORCS1 SORCS3 SORL1 SORT1 SPARC SPARCL1 SPINT2 SPOCK1 SPOCK2 SPOCK3 SPON1 SPP1 SPTA1 SPTBN4 SSC5D ST6GAL2 ST6GALNAC1 STC2 STX12 SULF2 SUSD5 SYNE2 TAGLN TALDO1 TCN2 TF TFRC TGFBI TGFBR3 TGOLN2 THBS2 THBS4 THY1 TIMP1 TIMP2 TMED7 TMEM132A TMEM132C TMEM132D TMSB4X TNFRSF12A TNFRSF21 TNR TNXB TPI1 TPP1 TREM2 TTN TTR TUBA1C TWSG1 TXN TYRO3 UNC5C VASN VCAM1 VCAN VCL VGF VIM VSIG4 VSTM2A VSTM2B VTN VWF WBP2 WFDC2 WFIKKN2 XXYLT1 XYLT1 YWHAB YWHAE YWHAG YWHAZ ZGRF1
Column: vdaf046_suppl_supplementary_tables_s3.xlsx-primary_secondary_post-gene

Paper: PMC12048878 (part 1 of 2)
